Paper: PMC8466881
Gene lists read by software from the paper's tables and supplementary files (Rummagene). Names were converted to human gene symbols, whatever the organism studied; row order is not kept.

Column: diagnostics-11-01540.nxml--Protein
Caption: Germany, #T145.2) for 1 h at RT. Meanwhile, the primary antibodies (details see in **Table A1**)  Overview of the antibodies for the IF stainingsbeta-tubulinCCDC40DNAH5DNAH9DNAH11DNAI1DNAI2DNALI1GAS8RSPH1RSPH4aRSPH9goat anti-mouse 488goat anti-rabbit 546
Genes (10): CCDC40 DNAH11 DNAH5 DNAH9 DNAI1 DNAI2 DNALI1 DRC4 RSPH1 RSPH9
